Paper: PMC10239851
Source: Rummagene, which extracts columns of genes from supplementary tables. Genes are given as human symbols even where the study used another organism, and not in the table's order.

Column: Table_1.xlsx-S1-Turquoise
Caption: as not co-expressed. The individual genes corresponding to each module classification are listed in **Table S1**  Click here for additional data file
Genes (1914): RFWD3 SOX6 NSUN7 G0S2 DNAH17 ST6GAL2 THBD ID2 MAPK13 LSAMP PDE7B MAP9 COL6A2 AMPD3 KPNA5 DDHD1 ZNF521 SSR1 ZNF318 MAMDC2 CITED1 IGSF11 SENP2 PCSK4 EGR1 NEU1 MFSD1 ABCA8 AGL RAB12 CYB5R2 ME1 PLTP ADORA3 SMAD3 LPP MAGED1 MBNL3 TSSK3 IHO1 ACAT1 LCN12 SNCA TPTE F3 NEK10 ATP1A3 DDIT4 ARHGAP6 FLACC1 MYOC CLBA1 ACTN2 PLXDC2 GRID2 RAB34 TCEAL2 TNFAIP6 CYBRD1 INSR ZDHHC14 MLLT10 SLC39A8 ALDH6A1 KLF11 PERP SH3TC2 MR1 NFIB CCDC117 DNAAF8 ZWILCH PLOD1 TGM2 FMR1NB NUDT11 CHST7 SORD PCSK2 ZDHHC9 VLDLR SLC5A1 PHOSPHO1 AS3MT ATP1A2 PGRMC1 RDH11 FXYD1 SLC25A27 OLFML3 RNF130 PCYOX1 CCDC3 KCNK13 DMRT1 VPS33A CDC20B SLC43A3 SURF2 S100A16 F10 RAI14 PLCD1 ZC3H12A MYO6 CGNL1 STAT6 AR C1orf21 HSP90AA1 DHX30 B4GALT6 DRD5 ERBB4 H3C4 ALKBH7 GIMAP7 TF CDKL2 XPA PTPRE PCYT2 PPCS SYCP3 MTHFD2 PI16 PLEK2 FAM111A CLN5 ROCK2 PDHA1 GLUD1 CBL MACO1 PRM1 SLC36A4 CFD HSPA2 C1QTNF2 FLRT3 ODF2 RIN2 PLCE1 TRIM22 IPMK GNG11 PTN CD74 SNX14 BST2 POLR2D LANCL1 KCNIP3 FABP6 STAR SPOCK1 YWHAH STRBP FDXR HSD17B6 CAT COL27A1 MTCH2 RAMP2 ARHGEF12 INSL3 HTRA1 RGS22 DRC3 APOC1 DEFB123 REG3G SMPDL3A DEPP1 SCD CTBS TAF10 SPATA17 BCL3 MT1H CHN2 AHNAK MAN2B2 TST EDNRB SLC25A21 NR0B1 CYB5R4 BAMBI IL7R SESN3 NECTIN3 CD68 COL4A2 CNOT10 NLGN1 ADAM30 PPFIBP1 SSNA1 TSPAN5 TCEAL4 CYB5D1 VEGFB CDH2 MYO7A TNFAIP2 LYPLA1 SEC14L4 TMEM140 ABHD5 TSHZ2 GHR F13A1 CD163 GLI2 RCN2 GPR137B ITGA7 COX6B2 TTLL7 AKR1C3 PDZRN4 CNGA4 UBB RDX PEG10 ICAM1 DNALI1 C7 CLCC1 DKK3 DYRK4 AKAP7 OGFRL1 TFE3 HHAT NDRG4 PIWIL1 AOX1 SSPN PDE6A H1-2 ANKRD7 APCDD1 TLNRD1 NFYA SPATS2 MEF2C HLA-F PLP1 SLC13A4 FKBP10 CITED2 IDE HYI HSF2BP ADGRG1 CD244 GALM TBC1D9B HMGCS2 RARRES2 THUMPD3 TDRD7 PCSK6 CLSTN2 GALNT3 LAMA2 MT1E TTYH1 TYRO3 CLDN11 CFH IL17D AQP5 ZNF570 SMCHD1 HMGCR DCXR FATE1 SH3PXD2A IL17RD MTHFD2L NDFIP1 GSTM2 HOXD10 ZMYND19 DNAJB1 GIMAP4 TRIB2 PDGFRL STK36 SH3GLB1 TGIF2 KLHL4 PLOD2 PRSS12 ITLN1 ITGAV DGKD TMEM163 USP2 PDLIM1 EDN1 SMC1B PHKG2 HLF DPEP3 ADARB2 FKBP6 DUSP18 C11orf65 KIF5C PLA2G1B STAT4 ACOX2 TRIM55 CLDN5 DNAJB5 COL1A2 LMOD1 COMP ADGRA2 SELENOM SCN7A LILRB2 DACH1 COL12A1 KCNH8 SEPTIN6 FSTL1 TNIP1 PIP5K1B TNFRSF12A MICA NXT2 GPR135 DNAI4 TMEM89 RASSF4 JAG1 SRPK1 NFKBIA C1GALT1C1 ITGA6 FDPS HSD11B2 ZNF507 LMCD1 ABR KLHDC3 GATA6 GCNA HEYL DHCR24 MAPK1 SMOC1 HOXD3 SH3BGRL RICTOR GPR155 BEX3 PGAM2 IQCK UACA LIPE TMEFF2 RBL2 FSTL3 NUP88 WT1 HSPD1 MYEF2 TRIM36 ZNRF2 MPP1 ISYNA1 WFDC1 LRRIQ1 KIF27 SORL1 NAV3 STARD6 SLC4A1AP OXR1 PTPRF TLE4 MT2A ZCWPW1 PICK1 NUP62CL TIAM2 SERPINH1 ZNF267 PJA1 RIOX1 ANXA1 MT1X SLC4A5 ANXA6 KLK13 COL6A1 PLPPR4 NFIA C1QB RBBP7 JHY ITPR1 RNF138 EMX2 RIPK1 MRPL47 TPD52L1 SCARB1 LAG3 MYH11 LRP10 CCDC102B ANKRD53 GAMT HSPA4L MAP3K8 ELOVL2 GLRX MARCO ARMCX3 SLC25A31 TCEAL5 GPT2 DUSP1 SGO2 HDHD3 PALMD IFI30 FZD4 LTBR GLIPR1 TLR3 FXR1 CFLAR LUM EGFR EIF2AK2 SPART RNF168 GTF2A2 TCIRG1 JUNB TTLL4 SULF2 RFX4 HLA-G IFIH1 PNRC2 TCEAL9 TSGA10 SLC1A6 ALOX5AP CRYAB IFT74 RRAD CCNA1 SERPINB1 LEF1 TNFSF4 PYGL SLC39A14 CSRP1 MEIS1 DPY19L2 TMTC4 GLIPR1L1 LAMC1 AMH CORO2A PCM1 SEMA6C MEIS2 NPY2R JMY NDUFA8 IL32 HLA-DPB1 LAMA4 ACVRL1 IGFBP6 CD22 TEX15 AMOTL2 CYBB PLAT LAMC3 NR2F2 FTL ALDH1B1 GNG3 ARHGAP1 MLH3 DYNLL2 LRP1 C11orf71 MCM8 ADORA1 ARMCX2 ELOF1 TCEA3 JAM2 NEXN CLTCL1 TRAF3IP2 HLA-DRB1 PPP3CA HHIP CEMIP2 ARHGEF9 THOC1 SUV39H2 KHDRBS3 CCND2 FADS3 SYT4 TGFBR3 HBB XPO7 DDX4 SLC6A16 GSTA5 RPP25 CMTM2 DNAJC12 KCNV2 SPATS1 ARHGAP5 H4C12 IGFBP4 GJA1 ECM2 ZNF654 TXNIP DNAH8 TBP GSTT2 DES RGS5 ABCA6 MMRN1 ACSL5 GCSH WDR48 SELENBP1 HLA-DRB3 KIF6 KLF8 SHARPIN FLNA DNAH7 STARD13 TNFRSF14 POLRMT PGM2 TCEAL7 NFIC CD82 CTSK TCP11 TMTC1 H1-6 SERPINB9 WDR45 H1-1 TCL1A RERG AMHR2 GSN CAPZB PGM5 CHIA CFAP53 MSRB2 GSTM5 GATM PHF7 TTK FBXO25 SEZ6L2 NID1 MRAS SSX3 NDRG2 OSMR NEK2 RAMP1 RBBP8 C6 HEXB SPATA7 LRATD1 CACNB4 HORMAD2 CFAP61 MNDA CA2 COIL SLCO6A1 CCN2 ADAM32 BTG2 IFIT3 SLC44A1 MYBL1 CASP4 GPC1 MEA1 CKS2 TIGD4 TAOK3 MORC1 GAS6 FUCA2 ANGPTL2 VCF1 TBX3 DPEP1 MOV10L1 GBE1 TEX11 FSHR AZGP1 COLEC12 CD9 CRISPLD2 CCDC62 UNC5B INHBA MFAP4 BRIP1 TBC1D12 FBN1 DMRTC2 NEK4 TMBIM1 IFT81 IQCB1 HOMER1 ANOS1 CTSZ P3H2 ETS2 MMP14 KNTC1 CX3CL1 DTL CKAP2 HDAC11 MAF ATP8B4 ABHD6 SERPINF1 NAV2 ATRX ZMAT1 HIPK3 SH3GL3 PLA2G2A PCDH18 HBA2 CIBAR1 MTX2 KITLG TERB2 PDE8B SERPINA5 PSME1 PDGFC IGSF1 C1QC ADAM9 SGSH TTLL6 KIF5B HLA-DPA1 HLA-E PTCHD1 LRRC17 FAM81B TPM2 OBP2A MRPL39 ISLR TOP2A PPIL6 CDC42EP3 TCEAL1 EEIG1 PHLDB2 ODAD2 SLC12A6 IQGAP1 SPINT2 ZNF485 SPON2 RNF111 TM4SF1 ULK4 GSTM1 HPRT1 TAF11 VSIG4 OSBPL3 KPNA2 KLHL12 RND2 TCEA2 DNASE2 HLA-A TSPAN1 BBS2 H4C2 CYYR1 NKX3-1 ODF4 RANGAP1 FSIP1 NUP214 CPAP SEMA4C GPRC5B SCN9A RGS2 APOD LYN ASTN2 H4C13 TEX2 ARMH4 NXF3 OSR2 STT3B CAPN11 SPATA20 LY6K TSBP1 SLC6A11 DZIP3 POPDC1 IRS1 LCP1 LIPA DKKL1 EGR2 ELAPOR1 PAPSS2 DEFB119 CFI RSPO3 AKAP1 LRFN5 PRSS23 ZFX GRK4 GFPT2 FCGR3A SLC25A28 IFI16 ANG GABPB2 CTNNA2 CCL13 RNF170 ALDH7A1 IL13 CRYZ BIRC3 NEDD9 FHL5 ACTL6A IFI44 A2M CHODL ZNF610 RASSF2 DCC SDSL PDGFD EPHB1 SPAG17 CLDN1 BOC MAP3K5 GPX4 PLPP7 KLF12 TMEM116 H3-4 RAB9B CDS1 CTSG NXN TMT1A ALDH3A2 HERC5 SPATA16 IFT57 KIF18A HVCN1 MRPL49 RMND5B FUZ GSTM3 CALD1 PTGIS CHGA SLC40A1 MX1 ACRV1 DNAI3 UCHL1 RELB HSPA6 RHEX RAD17 SPATA6 KDR RNF6 RAP1A FDX1 GJC1 BRAP GMPR SLC41A1 SLC27A6 AP1S2 ASF1B ATG4D CCDC68 ITM2B CYP1B1 FUT1 IGFBP7 GRK5 ZMYND10 TTLL5 PIK3R3 USP13 HSD11B1 SLC12A7 STYX SYCP2 DDAH2 ARMC2 KCNMB4 DDX20 SMC3 PSMD6 RFX2 OSR1 NRTN PAQR3 ECHDC3 PLS3 C1R SLC16A2 CLCN2 MSN USP6 DUSP5 VSIG1 HORMAD1 EMP2 CASP2 HSPB2 TNFRSF1A RAI2 STARD10 IGFBP2 CATSPERT CPEB1 KLF5 PON2 REPS2 VAMP1 SMARCA1 ADRA2C SCPEP1 IDS PPP1R7 CTNNAL1 LITAF SERPINE2 CST9L OSBPL5 PDE3B EPHX1 SACK1F ST3GAL1 CSF1R H2BC3 LAMB2 ZNF25 SLC4A8 EBI3 CHSY1 HK2 ROBO4 HLA-DMB MAEL PDCD4 GIMAP8 STEAP4 C3AR1 CKB LIPH AQP1 PTBP2 VCAM1 ZNF91 TSHZ3 GALNT7 EFNA4 AGBL2 NR2F1 CRTAP C12orf60 LYPD5 KLK10 AK3 ANTXR2 ME3 PIWIL4 GPRASP1 LIPG C10orf88 COPS3 ITM2A HLA-B ACTN1 CNN3 SLC20A2 TMLHE MMP23B SCARA5 MMP28 SMARCD1 INPP4B PWWP3B CCT2 CEP76 EBP ZMYND12 APH1B H2BC14 IL20RA EGR4 SYNGR4 ELOB TMEM35A CMYA5 IGFBP3 PMFBP1 RGN NSDHL IL10RA IL4R SBF1 CRTAC1 DNAAF4 ROPN1L CTSF NEK7 STAM2 ERO1A LRP8 SCARA3 NMNAT2 PHYHIP HMGCS1 SEMA3D TGFBR1 ACACB POPDC3 CFAP70 LYPD4 PAPOLB SLC25A29 BACE1 SLC27A4 TSPAN12 ZCCHC17 PPP1R13B MYH9 ENTHD1 ZNF596 NRXN3 TBX2 PTPRG PDGFRB BOLL MAPRE2 CDON SLITRK4 EDNRA TMOD1 FBXW10 TIE1 CCNB3 DNAAF11 CINP FBXO15 FBXL13 MATN2 IRAG1 S100A11 CPE SLC6A12 TNFSF13 TAP1 CEP70 ODF1 CBR1 ACSL4 EPHA4 SWAP70 YBX2 GUF1 ADGRL4 SGPP2 TTBK2 SLIT2 NUDT10 FRMPD1 SPARCL1 CNTD1 ST6GALNAC1 ABI3BP BTNL2 DDR1 GPD1L TM7SF2 LRRC7 SLC22A3 TUBG1 PDE6D ITIH5 LRIG3 C1orf105 SPATA1 MAST2 DLK1 SPIRE1 GSTO2 ARHGAP12 ID4 GP6 KIF3A COL18A1 TMEM47 KBTBD8 ZC3H14 LDHC DNASE1L3 XBP1 PBX1 FCER1A C1orf56 CCNG1 ELL2 GSTA4 COL6A3 DPP6 DIAPH2 WDR47 SLC25A24 CD34 CORIN TAF5 BCL6 FBXW5 ASB9 ETV1 MAOA RANBP17 DIRAS3 WDR1 CCDC8 TLR5 MKRN1 NEGR1 CES1 PPP1R14C AHR IFI6 TDRD1 USP42 APOBEC3C BRWD3 NRIP1 ARSG SPRED1 SPINK2 WASHC3 IFIT2 PPP3R2 IGF1 CSNK2A2 PDK4 RIDA RHOBTB2 CTNNA3 ZNF449 DST S100A13 IFT70A ZNF57 KNL1 MT1B ASPA GBP1 GIT1 BTNL8 VTN KLHDC8A BEX2 FANK1 ADCY3 BHMT2 PSAP NMT2 CRYGC FGL2 CIB2 SULF1 LHCGR ZPBP2 KCTD13 GGN OTUB2 IFITM1 AASS CABYR GLT8D2 TSPO PCDH17 SPATA22 TKTL1 PENK F2R CTSH FADS1 POLB PAFAH1B1 ENPP5 ENPP1 PPP1R2 FRZB GSTA1 HTRA3 BDH2 CD36 HNMT CSE1L ZNF536 GSG1 SORCS2 FHL2 DAB2 GDF9 HLA-DRA EIF2S3 RAD9B PRDX3 CD93 TDRKH ALDH1A1 PITPNC1 HLA-DMA CPM DDX25 DOCK10 MT1A AKT2 DRG1 BSN ZBED3 FAT2 GPNMB PDHA2 ADCY4 ADAM21 CTDSP1 BSCL2 METRNL ATP6V1F LY6E C21orf91 ARHGAP28 HERPUD2 CGN CCNE2 CAPZA3 PODXL TCEAL8 DYNC2I1 C1S DHRS3 GPX3 MTX1 MXRA8 EID3 STAG2 PRKAA1 TRPS1 ITGB3 RNF17 NOL3 NUP155 PARVA PORCN KCNQ1 MID1IP1 PLP2 MBNL2 FHOD3 PLA1A ALDOC PLCZ1 MTUS1 MRPL34 ABTB2 ZC3H11D NME5 PPP3CC C9orf43 FOSL2 H2AC1 ACE SORBS1 FAM20C ASRGL1 COL15A1 CFAP107 TOX AOC3 IFT88 COX10 TPP2 ADAM18 TRERF1 LRMDA ZDHHC19 CHST9 LAMB1 MAGEB3 COL14A1 HIVEP2 SPA17 MDK ZCCHC14 ASPH RASA4 IRF6 IFT56 EFEMP1 PGAM5 ANGPTL4 UBQLN2 DAPK1 SAMD9L TPD52L3 DET1 BNC1 SLC25A23 SOHLH2 PIGV NEDD1 ZNF189 POLR3C FMOD FBXO36 CCDC24 NEK3 TMEM132A SEMA7A LRRCC1 CYP51A1 COX7A2 WASF1 SSX1 CNNM1 TLCD3A TNFSF10 MBNL1 HSPB8 CRY1 MS4A6A A2ML1 CXCL12 ANKAR RAB28 ARL6IP5 ITPR2 MGST1 SLC2A1 PDZRN3 HS6ST1 SEMA6A ADH1C GBP4 MAFB SRPK2 TENT5A CEBPD SYNJ2BP SMOC2 NRG2 IRGC FAF1 AGRP DALRD3 CMKLR1 MGP CCN5 SH3GL2 MVD PSPH SPMIP4 EXOSC9 CD14 AVPI1 PLSCR1 NPTX2 CFHR3 TCF21 MYG1 CFAP206 CILP ACTA2 SCRG1 CHKA LCN6 AHCTF1 NDN KCTD3 PDGFRA MT1F CAPN6 DISP1 ABCG4 SLC26A8 PROK2 SERPINA3 APOBEC3G PRRX1 CCDC80 CD59 ROCK1 MMP15 H3-3B UNC5C COL4A4 PIAS2 TEKT3 IL13RA2 RAB11FIP5 NOSTRIN MSH4 TMTC3 DHCR7 ARNT2 LHFPL6 PLK4 LSP1 CAPN2 FGD4 CETN1 CD248 AP2B1 HDGFL1 ZNF711 UBE2R2 FADS2 YBX1 ANKDD1A H2BC1 TPSAB1 CMTM6 CIMAP1C GPR55 ENPP2 GAB3 PASK GJA4 NFXL1 NOX5 FLNC SENP1 RALGPS2 CCDC42 KLHL2 ZFP36L2 GRAMD1C SFT2D2 SH3RF2 C1orf115 AQP7 MYOZ2 YES1 HMOX1 NUP58 ZNF653 ARHGAP18 SLC30A3 TNFRSF25 EXOSC4 SNAP91 LTBP4 GLO1 APOE KLK11 WFDC6 SOX30 HSF1 ZFP36 CAV1 TLK1 ZNF608 INTS7 SLC26A2 HSF2 ZFAND1 TBX22 ACR ZMPSTE24 FCER1G FGF2 ACRBP H3C2 PGBDF USP28 AKAP3 PMS1 FLRT2 LRRN3 ST6GALNAC6 CAMK2N1 PCP2 GDF10 SLFN5 TMEM130 H4C3 CALB2 LEFTY2 SLC30A10 CPZ PFN4 SELENOP CD200 C20orf141 PLSCR4 LTBP3 ITGB5 RHOBTB3 SUSD3 LAMP2 DGAT2 PRSS35 PRND TSGA13 DRC9 SLC5A3 RBP1 CIAPIN1 DBI INTS8 MAPK4 ABHD2 ENC1 FLNB USP32 DHRS7 IL1A MAP3K15 SH3D19 HCFC2 CKMT2 MT1G PRKG1 TNS2 GSTP1 GBP2 IRAK3 RTL9 TIMP1 GLB1L MNS1 ITGB2 PLK1 ZNF560 TGFB3 TNXB DAZL SFRP1 CCDC89 LIMA1 ARMC3 TIMP3 LARP6 LELP1 FOLR2 PIWIL2 B2M CFAP299 SQLE SCCPDH MMP2 TOPBP1 LRRC18 ROBO2 ZNF473 FBLN2 FBP1 LZTFL1 OAT EMCN TMEM106B FMO1 OPN3 CXCL16 FCGR2B MPEG1 BAIAP2L1 CEP170 HSD17B3 PLA2G5 PARP9 CACNA2D1 KCNH2 ELL DIO3 HS3ST1 REEP6 VASP SVEP1 TMBIM4 PLAAT5 SPATA18 TRIM37 EDIL3 CCL2 OGT DNAJC4 CYP11A1 MAOB CAV2 VRK1 COX7B2 VRK3 MRO INMT CBX7 FBLN5 APOL3 TMEM37 PCOLCE PSMA6 MMD ITPR3 CYB5A MLC1 LZIC COL4A5 CHRDL1 KCTD12 BTG4 MMD2 PDZK1IP1 RBMS3 SETBP1 GSTA3 PROK1 ABCA9 FKBP9 GSTM4 TBC1D9 ZNF594 GLUD2 TGFBR2 COL1A1 LRFN3 LDHB RANBP9 DNM3 FN1 SLC12A2 TUBE1 PABPC3 LPIN1 VWF AKR1C1 TFPI BRDT C3 CHIC2 CIMIP1 PDIA5 NOSIP INSL6 CSNK1G2 CCT6B APP CCL21 IFI44L TMEM14A USP1 ACAT2 RCN1 MTFR1 SLCO2B1 DRC2 MGLL EHD1 JDP2 ARMCX1 PRPS2 CFAP300 MT3 FBLN1 CTSB COL3A1 SLC16A3 RRM2B CAVIN2 CLEC3B PAK1 PPIC IFT122 AMIGO2 WDR35 FAM107A PCMTD1 ENPP6 STK33 HLA-DQA1 FAM194C PRM2 TBL1X PIK3R1 MIPOL1 AFG1L GABRG3 CD83 LDLR MAGEH1 SLC7A4 ANK3 VIT LGALS3 CNN1 PRRT2 PMP22 QPRT ETNK2 PRKCA SHMT2 PRMT2IP AMDHD2 BBX CFHR1 SRPX2 CFAP36 IQCH C1QA ZNF433 OGN KCNB1 KATNA1 EIF4G3 GSTA2 ATP10D GREB1 ASZ1 ATF7IP2 HSD3B1 IQGAP2 EIF4E INHA CYP17A1 HDC PRKAR2B MYL6B PCMT1 SPOCK2 CCDC87 ABCC4 TRIM2 BNIP3 C1RL MTMR1 PPP1R14A NRG4 CCDC7 CRAT ELAVL2 MLF1 DCN CPXM2 SPTBN2 ANXA7 SLC24A3 CAPN1 TMEM53 AFF2 IFITM2 TSHZ1 KLF4 AURKAIP1 MAL2 JAKMIP1 PPL TKTL2 SERPING1 LDB2 ALDH2 VSX1 GLB1 FRRS1 SPMAP2 MLXIPL LRRC32 DNHD1 RHOBTB1 GADD45B JUN TAF7L TXN PPP4R1 GPC5 ATP8A2 CXXC5 CACNA2D2 ZPBP MAPRE3 CXXC4 ACE2 DNAJC15 ABAT DDR2 ASPHD1 TUBA8 CD53 ENG SOX9 CSF3 HLA-DRB5 UBE2J1 EMP1 PODN PTDSS2 APOA1 MAGI2 ANKRD29 WDR5B ANKRD30A H4C6 PILRB FAM78A PDE10A PIR GPR37 DOT1L SYCP1 PRDX2 S100A6 SLC16A7 GRB14 BEX1 CXCL14 SFMBT1 IGFBP5 PAM OLFML1 SERAC1 ATP2B1 TBC1D8B UGDH KIAA0586 DYNC1I1 CCDC15 PROS1 LHFPL2 RPP38 ADRA2A SLC15A3 PECAM1 RPS6KA3 SRPX INHBB LETM2 MFAP5 AMZ2 RAB9A DCX GPR137 PACRG NAP1L3 REEP1 RCBTB1 DNAL4 EFNB1 SNX16 PLAGL1 SPAG6 CHST11 VPS36 FYCO1 MEST CBR3 SIGLEC11 MTMR10 ZBTB32 NQO1 HLA-DQB1 GK2 GMCL1 GLI1 ZBTB4 GLIPR1L2 PRELP LAPTM5 SYCE1 GYS1 NPPB ASAH1 TMF1 MRPS15 PEBP4 RALB IER3 NBL1 CPNE5 SLC16A9 SEPTIN4 FIGN LDHAL6B SLC66A3 GMPS FEM1B NUDT21 SLC38A2 RNF32 CATSPER1 THBS1 HSD3B2 MARCKS TES KEL CDO1 CPSF3 ANGPTL1 COX7A1 PHF8 WWC3 TRIM56 DNAI1 PHYH CHGB ZDHHC20 NGLY1 IFIT1 RHOJ DUSP2 PLXNC1 SLC4A3 TCFL5 SPAG16 ENOSF1 NRIP3 ADAMTS5 PLPP3 CLK1 GADD45G MCF2 TYROBP TNFAIP3 PDZD8 CDH11 VIM H1-0 RIGI DPT BAALC GALNTL5 ADAM2 LFNG MOSPD1 ALDH1A3 FABP3 EPB41L3 GFRA2 DNAJC5G CXADR IDH1 TSPYL6 ADAM20 CPA3 VGLL3 ST3GAL5 WBP2 ADI1 GGA1 MORF4L1 ROR1 ZNF83 FGF7 SYTL4

Column: Table_1.xlsx-S2-FeatureName
Caption: as not co-expressed. The individual genes corresponding to each module classification are listed in **Table S1**  Click here for additional data file
Genes (1359): PAQR3 NRG2 F10 TMEM132A HS6ST1 FLNB POLR3C MAP3K15 PRKCA FLACC1 AQP5 FSTL1 CX3CL1 CTSH LRFN3 ZFP36 ALDH7A1 INSR RNF168 PDE7B ID2 ZNRF2 DNAAF4 RCBTB1 CIMAP1C SH3PXD2A TGFBR2 PRPS2 TPM2 DNASE2 ALKBH7 ANXA6 DMRTC2 DNAI4 GLRX TCEAL9 CSE1L BRIP1 CD248 SLC12A6 MOV10L1 PIWIL2 DYRK4 IFT74 TSSK3 ITIH5 ARHGAP28 PCDH18 SPATS2 GSG1 EHD1 PRSS23 LANCL1 CNGA4 PHOSPHO1 TSPAN12 DES TNFRSF14 PI16 MT1X IFIH1 CPA3 MYO6 ALDH3A2 ASRGL1 C9orf43 MACO1 RPS6KA3 BST2 ULK4 TIE1 GLI2 HMGCS1 DAPK1 SCN7A PPP3R2 H4C13 WDR47 VIT INHBB TMEFF2 TNFRSF25 TRIM22 HEXB KLF8 MEA1 ABCA9 WDR48 ZNF189 CYP51A1 MTUS1 CD34 ZWILCH TMBIM4 RAB9A C7 ARHGAP18 TMT1A SHARPIN ADAM21 HS3ST1 H4C2 CCDC7 RAI14 SGO2 TTK ISLR TEX11 DYNC1I1 TPSAB1 SORL1 FXYD1 LYPLA1 STK36 ZCCHC14 DRG1 NFKBIA HSP90AA1 NRXN3 SMC3 HVCN1 EMCN MEF2C ITPR2 TSPAN5 DNAH8 STAT6 JDP2 FADS1 C1RL PNRC2 AKAP3 NAP1L3 EPHX1 VTN RAI2 KCNV2 GPR155 GSTM2 NDN KLHDC8A CIAPIN1 CNN3 ZBTB32 RANBP9 CHGB LAMC3 GBP2 RIDA LUM WDR45 SSR1 LRP10 NRIP3 RASA4 MT1F MR1 THUMPD3 ITGA7 SPATA22 ROBO4 ASZ1 PECAM1 KCTD3 SH3BGRL SLC26A8 IGFBP5 WWC3 SLC22A3 TM4SF1 OPN3 FRMPD1 SLC25A28 CNTD1 SLC44A1 PARVA CYB5R2 SRPK1 C20orf141 TPP2 LRRC18 FCGR3A MNS1 CASP4 PDGFRB ZNF596 RNF138 CEP70 DBI STAG2 KIF3A SLC30A10 SYNGR4 SBF1 POLR2D FXR1 LDHAL6B TOPBP1 COL27A1 KPNA5 CHIC2 LAMC1 CRYAB CCDC117 SPART ZFP36L2 ACRV1 XPA GJA4 HSPA2 HDHD3 NUP155 PLXDC2 PCSK4 NAV2 C1S STAM2 BTG2 C11orf65 KPNA2 CALB2 PGBDF EXOSC9 CRISPLD2 HNMT SUV39H2 CCDC87 HSPD1 PPCS APP SESN3 IFI44L SSX3 ENPP6 ACSL5 GLB1 CLDN5 RNF6 ARHGEF9 AVPI1 ARHGAP1 TBX2 SYCP2 DUSP5 LTBP3 IGFBP6 H2BC3 NEU1 CCNE2 IDE KIF27 CFAP61 ITM2A ANXA7 AS3MT TRIM37 CITED2 IFI6 RGN FBP1 COIL PORCN TSPAN1 ECM2 CEBPD CSF3 SPATA18 ZNF485 MAGI2 AMZ2 C1QA PRRT2 CLN5 TLE4 CSF1R KCNB1 PPFIBP1 SYNJ2BP GPRASP1 EXOSC4 TTLL4 VPS33A QPRT LY6E SPMIP4 FAM107A TDRD7 CFAP70 GALNT7 CYBRD1 USP6 PRMT2IP APOE ZPBP2 CHST11 MYH9 HHIP CHSY1 PDGFRA CPAP ASAH1 ANTXR2 ZC3H14 COL3A1 PRKAR2B RCN2 STEAP4 LSAMP TAF10 PAFAH1B1 CTSZ ELOF1 NUP88 OLFML3 COL6A2 PLSCR4 ADORA3 BOC AHCTF1 MT1E ENG GMCL1 PPP1R13B NEK10 ASPA LHCGR IGFBP7 TOP2A OSR2 COL6A1 PLEK2 RFX2 HSF2 CD36 FUCA2 DDR1 AOC3 SORCS2 SWAP70 IFT122 LMCD1 RAB34 RALB CPXM2 EDNRA HTRA1 UGDH FUZ ANXA1 HSD17B3 ACVRL1 MT3 ME3 LMOD1 ROR1 HERPUD2 SPATA17 CAT PLPP3 ZNF521 RAB11FIP5 MAST2 MORF4L1 SHMT2 ITLN1 S100A6 ENOSF1 NUP214 SMC1B PCOLCE TUBG1 SNX14 AOX1 FKBP10 CHST7 PDZD8 CYB5A FDPS TBX3 MYG1 INTS8 CD22 CCNG1 MPEG1 ABCA8 TMLHE CNNM1 ENPP1 UNC5C KITLG MSN LEF1 CCT2 DCN ALDH2 IL32 SOX30 COLEC12 ZDHHC9 SERPINB1 PCYOX1 UBQLN2 PRM2 ADI1 SLC66A3 CYP17A1 AMDHD2 IFI30 CIB2 AHR SERPINH1 SYTL4 LRRC17 GRK5 CTSF CPZ PSME1 PRDX3 PPP3CC SPMAP2 TNS2 PCSK6 PTBP2 FGF2 RPP25 CCNB3 SPTBN2 ZNF570 MFSD1 ABHD5 NAV3 USP1 KNTC1 TBC1D9B AQP1 KLK10 SLITRK4 PLSCR1 KCNIP3 IGF1 CTNNAL1 FGF7 FAF1 RGS5 SERPING1 SLC38A2 CKAP2 CD14 ST6GALNAC1 TSGA10 STARD13 MMP14 RRM2B C3 SULF1 JHY NSUN7 RNF111 PDZRN3 ZMYND19 TSBP1 HCFC2 ARMCX2 CKMT2 ST6GALNAC6 RAD9B PTPRG CEP170 RPP38 GALNT3 C10orf88 SSNA1 PSMA6 GSTA2 HTRA3 LRFN5 PIK3R1 LAMB2 ZBTB4 OGT FCER1G SYCP1 IFT70A RBL2 KCTD12 COX7A2 IFIT3 MMP2 PGRMC1 MTCH2 PDHA1 DHCR24 ZFAND1 AFF2 LETM2 PROK2 MCM8 ELL TCEAL1 SENP1 ALDH1A3 CLCC1 GALM GPX3 CD59 NID1 TGFBR3 ANKAR STRBP MT1H TMEM53 PDCD4 KNL1 PPP1R2 SLC43A3 CAPN2 AMIGO2 CATSPER1 CXCL12 PPP1R7 IFT81 SH3D19 PLAAT5 PARP9 CAV1 CAPZB ITGB2 STARD6 HDAC11 MT1B HIVEP2 DDAH2 CD9 TAF5 ZBED3 GSTM5 DACH1 GPR135 GLIPR1L2 DDX4 PRKAA1 CNN1 RANGAP1 ZNF25 MAN2B2 RELB C6 TMEM116 COL6A3 CETN1 DET1 PLP2 VRK1 PPIC COL12A1 MPP1 HSD3B1 LTBP4 FYCO1 CBR1 SPAG17 ENTHD1 ANG RNF130 EPB41L3 VCAM1 ATRX PHF8 RDX LAMB1 FKBP6 TBP ARMCX3 FBXL13 IFT88 AGBL2 TFE3 YWHAH CTDSP1 CDH11 FADS2 GLO1 ZDHHC20 SLC40A1 CFHR1 C12orf60 RAB28 CCNA1 CALD1 ZPBP TMEM37 OGN COMP EIF2AK2 RSPO3 DALRD3 DOT1L C1orf56 EID3 MRPL39 BNIP3 SRPX2 BSN MARCO LARP6 NR2F1 DHX30 USP13 SLIT2 GSN TMEM35A COL1A1 FLRT2 SCARA3 NEDD1 IRAG1 VRK3 ARHGAP6 KIF18A TIMP3 POPDC1 ZNF57 SLC15A3 IGFBP4 H3C2 ACRBP ZNF318 CD82 RNF170 NEK4 NEK7 LIPA GGA1 SLC16A9 GSTM3 IRAK3 DTL KLF11 INTS7 TMEM14A PCMTD1 MT2A CFAP36 NECTIN3 AK3 FOLR2 TLR5 IFI44 TNIP1 DNAH7 ACTA2 OSBPL3 MX1 DDIT4 CRYGC RIPK1 TXN USP2 IFITM2 BHMT2 EMX2 PODXL DNAJC15 CD244 CMTM2 GNG11 ZNF507 GRAMD1C CCDC3 TERB2 IQCK CFI LAG3 GGN BOLL TNFSF13 C3AR1 PIK3R3 FSIP1 STT3B DCX PLA2G2A ANKDD1A TMTC4 SMARCA1 CRY1 ROCK2 S100A16 DIRAS3 SH3GL2 IL10RA MAPK1 H3-3B TCEAL8 TBC1D9 SLC25A23 DDX20 STAT4 DDR2 TPTE CIBAR1 FBLN5 FDXR TCEAL7 GTF2A2 DNAAF8 AP1S2 NDFIP1 CD53 IFIT2 LYPD4 CPEB1 PRELP H2BC1 TSHZ3 DPEP3 UBE2R2 CEP76 PHKG2 FDX1 DPT DRC9 YBX1 NFIA SPATA20 MRAS LRP1 ITGAV IDS KLHL2 TNFRSF1A YBX2 CAV2 AP2B1 ATP6V1F SH3GLB1 MAOB PRRX1 PSAP P3H2 INHBA MAFB VSIG4 OSR1 GLT8D2 TLNRD1 SLFN5 PGM2 KCNMB4 IRS1 MXRA8 SLC16A7 TCEA2 DAB2 DDX25 CD68 CFHR3 KIAA0586 WASF1 PAM CCDC15 CAVIN2 PCMT1 PIAS2 CTSG WDR35 TPD52L3 CDC42EP3 CRYZ SELENOP SULF2 RNF17 MSH4 HLF TMEM47 C1orf115 TRIB2 SLC24A3 PACRG TKTL2 AHNAK DNAAF11 SH3RF2 IFITM1 PDE6D CBL VWF MGLL MIPOL1 FLNA DYNLL2 ZMYND10 SGSH HSF1 ZNF473 MFAP4 CAMK2N1 APCDD1 UCHL1 TIMP1 SYT4 PGAM2 PRDX2 COL18A1 LELP1 CHKA CPSF3 CRTAP FMO1 CFH EIF2S3 POLB SFRP1 AKAP7 CCDC8 SOHLH2 CTSB BCL3 H3-4 ELOB VPS36 CRAT CYBB LIMA1 FZD4 PBX1 HORMAD1 AR C1GALT1C1 OAT SPINK2 LDHC DHRS7 GPX4 RBBP8 MMRN1 LAMA4 TRPS1 C1R SLC39A14 ABCG4 CLDN1 KCNQ1 RDH11 MAMDC2 IQGAP1 TXNIP TUBE1 EFEMP1 IDH1 CTSK VIM RBMS3 HERC5 RGS22 DOCK10 CAPN1 FBXO25 PHLDB2 TMBIM1 KHDRBS3 ANKRD29 GHR DIO3 NDRG2 LDB2 AGRP DNM3 RGS2 CILP NSDHL SSX1 BAIAP2L1 RHOJ SCCPDH MMP23B AFG1L BDH2 VGLL3 SCPEP1 VEGFB GABPB2 KIF6 ZMPSTE24 MYH11 KATNA1 PMP22 GSTT2 CATSPERT MTX1 DZIP3 MAPRE3 LAMP2 STK33 DNAJC4 ARHGEF12 GREB1 GSTO2 LYN PYGL TNFSF10 FBXW5 MDK MT1A SURF2 HOXD3 RARRES2 BCL6 VASP DNALI1 SPATA6 EFNB1 SEMA4C ATP8A2 APOD VCF1 TAP1 BSCL2 USP32 TTLL6 ZNF433 ROPN1L PODN CHIA CCN2 PHF7 SPA17 LTBR FAM81B C1orf21 HSD17B6 HORMAD2 CSNK1G2 COL15A1 HDGFL1 A2M SLC39A8 TCP11 SMOC2 SSPN SLC36A4 LITAF COX7A1 UBE2J1 GLIPR1 TDRKH ACAT2 DYNC2I1 RAD17 MRPL34 TM7SF2 FMOD MGST1 NFIB MORC1 NBL1 SPARCL1 MYEF2 CCDC42 SELENBP1 PDGFRL C1QB SLC6A16 CBR3 ABI3BP CD200 HSPB2 CLK1 GPR137B HSF2BP RBP1 CFD PDE3B DHCR7 SPINT2 TMEM140 CIMIP1 FANK1 VLDLR KIF5B DGKD EFNA4 SLC4A1AP PLAGL1 RANBP17 PROS1 SNAP91 RMND5B ELAVL2 ARL6IP5 IQCB1 ANGPTL2 HSD3B2 JAG1 MGP DNAJB1 CFAP107 NUDT21 HSD11B2 FRRS1 NOSIP ADAMTS5 TEX2 IHO1 RIN2 PPP4R1 FN1 ZCWPW1 LILRB2 FOSL2 TMEM106B PABPC3 CD83 SLC12A2 XBP1 SMAD3 FABP3 SPAG6 DNAJC5G SLC16A2 APOC1 SMPDL3A TPD52L1 PPL ZNF608 CSNK2A2 CD93 ODF2 GSTM4 SFT2D2 PLA2G5 CDKL2 EGFR SYCE1 FGL2 BRAP ST3GAL1 MRPL47 PERP EBP LDLR RCN1 NEXN GIMAP4 TMEM89 WASHC3 ABR CPE TCL1A KLHDC3 COL4A2 SETBP1 MOSPD1 TSPO IFT57 RIGI IGFBP2 SYCP3 RAP1A SACK1F RHEX ACTN1 ALOX5AP TENT5A AURKAIP1 IL13RA2 GP6 CCDC102B PIWIL4 AGL PLA1A NEGR1 RND2 PRM1 TCEAL4 CYB5R4 GPD1L FMR1NB PCDH17 LRMDA SFMBT1 GIMAP8 CYP11A1 JUN HYI ARSG DNAI1 CCDC80 LAPTM5 COPS3 LRRCC1 SRPK2 PDGFC ADGRA2 PDZRN4 USP42 PLOD1 ANK3 PMS1 CCT6B CMKLR1 TLCD3A PSMD6 ANGPTL4 MRPS15 ODF4 DAZL SPATS1 MAPK4 TSHZ2 TNXB BBS2 AKR1C3 TCFL5 TBC1D8B MBNL1 MAPRE2 LIPE SLC26A2 PALMD LDHB PON2 ADH1C ANKRD7 MSRB2 TMOD1 ZMYND12 TTLL7 SIGLEC11 MKRN1 ADCY3 H1-0 BACE1 LSP1 FTL FEM1B ABHD6 PIWIL1 GMPS MATN2 CFAP53 MARCKS H4C3 LY6K GPR137 ACTL6A FADS3 LZTFL1 ABCA6 IL20RA ARMCX1 SENP2 DNAI3 PIR TYROBP TEX15 TDRD1 FHOD3 CCND2 GSTP1 CKS2 EMP1 IL13 NFYA TBC1D12 PIGV CYP1B1 AMOTL2 RAMP2 SVEP1 PMFBP1 ADAM9 RFX4 REPS2 TCEA3 ANGPTL1 ODF1 STYX SLCO2B1 PHYHIP FHL2 NEK3 ITPR1 GBP4 ACOX2 C1QC INHA CTNNA2 MAEL TRIM36 PILRB TRIM2 PROK1 TGFB3 S100A11 NRIP1 PLP1 KBTBD8 SNCA COL14A1 DKKL1 GYS1 ETS2 TIGD4 PFN4 UBB DGAT2 GADD45G IQCH SCARA5 EDNRB CXCL16 LRIG3 NOL3 FBXO15 VSX1 AQP7 NQO1 GLB1L CABYR GCSH GK2 SMCHD1 IER3 GFRA2 DNAL4 ACTN2 MYOC OSBPL5 MTFR1 ALDOC TKTL1 PLTP EIF4G3 DNHD1 ITM2B H2AC1 ITGB5 LRRIQ1 SPATA7 MAPK13 CNOT10 OLFML1 MEIS2 ALDH1B1 TSHZ1 S100A13 SPON2 FLNC RHOBTB3 F3 NGLY1 GBE1 CD163 DNAH17 FBLN1 TRIM56 PDZK1IP1 IFI16 OXR1 ICAM1 FBN1 PHYH ATP10D TCIRG1 POLRMT PTGIS SLC4A3 HOXD10 GRK4 ATP1A2 B2M SLC4A8 TCF21 ASPH PLK1 ASF1B FAM20C PLS3 LFNG PCM1 DST CCL21 CPM IGSF11 TFPI PLK4 LHFPL2 NDUFA8 SRPX APH1B ACSL4 CFLAR CCL2 PTN LAMA2 GSTA4 LZIC APOL3 ERO1A PPP3CA DDHD1 ZNF610 CSRP1 DMRT1 SELENOM BTNL2 ADCY4 IRGC HMGCR SCARB1 TST JMY TTBK2 FCGR2B KLF12 NME5 NR2F2 OGFRL1 PCYT2 STARD10 ATG4D LIPH CBX7 IGFBP3 MAF KLHL12 ARHGAP12 RNF32 FAM111A ZNF653 MLF1 CAPN6 MAP3K5 SH3GL3 SLC25A24 MICA AMPD3 TMF1 KLF5 PDE8B MT1G COL4A5 EMP2 HSPA4L IFIT1 ARMC2 MTX2 SPIRE1 LGALS3 PAPSS2 RAB9B GPNMB WDR1 SAMD9L PLPP7 CTBS FKBP9 MYBL1
